Paper: PMC9541210
Gene lists read by software from the paper's tables and supplementary files (Rummagene). Names were converted to human gene symbols, whatever the organism studied; row order is not kept.

Column: Table1.XLS-Front_pharm_974216-sup-table_1-Supplementary_Table_1_Genes_differentially_expressed_DEGs_identified_in_HGG_OGD_R_vs_OGD_R
Caption: Click here for additional data file
Genes (173): PDK1, GMPR2, ERVV-2, CSF2, EEF1A1, RSRC2, HMGCS1, SFPQ, TPX2, PTPRB, GPHRB, UBXN4, ATF7IP, TNFAIP3, CDC34, LMNA, NFKBID, MYBL2, EIF5, CTIF, TOP2A, LOC102724594, FUS, GOLGA8A, CCN2, ZFP36L1, STARD4, CENPF, DDX3X, CPNE7, HSPA8, SREK1, CBX3, PODXL, RSRP1, ADAMTS1, MDM4, THOP1, IL6, MYLK, TUBB4B, RASGEF1B, DNAJC3, CHTOP, COASY, ADM, TNFSF15, DDIT3, KIAA0930, PPIC, DDX5, TNFAIP1, RBMS3, HRAS, RESF1, JUN, TNRC18, FAM156A, LDLR, ERBB2, SQSTM1, HJURP, SLC35A4, BCLAF1, CEP20, SLC2A4RG, CBS, NKTR, AHNAK, FLII, PIM3, SLC25A24, TMEM97, TPM4, NECTIN1, NMRAL1, ATP2B1, SLC20A2, SOCS3, SRSF6, UTP4, SLC38A2, TRIB1, FGF5, PHLDA1, NUCLEOLIN, INCENP, SMAD7, PLK2, CYP4V2, FMN1, PIP5K1C, ARHGEF2, CCNL1, NHSL3, NFKBIZ, NFKBIA, ZFC3H1, AHNAK2, ZNF92, IFI27L2, PDIA3, TPM1, NOMO3, MARS1, ZNF248, GDA, MRM1, SRSF10, PLIN2, MAP1B, HM13, SMG5, SMOX, EVC, STK40, FAM120B, MAZ, VMP1, NDUFA8, LIF, PLEC, INTS3, NENF, ZC3H12A, ATXN2, DDX17, HPCAL1, AMIGO2, GCC1, TUBA4A, DDIT4, TUBA1A, IBA57, TXNIP, IGFBP5, IRS2, ADCY9, SERPINE1, CDC25B, RABGGTB, RBBP6, EDN1, PARN, SYNRG, CALR, ACIN1, EEF2K, IL36B, MMP3, MKNK2, MBD1, HOXB2, SLCO4A1, PRR14L, THAP2, CCN1, RIN2, MSMO1, TOMM20, LMNB2, TUBA1B, PISD, UCK1, AARS1, UBC, BACH1, TAGLN, EWSR1, TLN1, CITED2, NR1D1, CDC42EP4

Column: Table1.XLS-Front_pharm_974216-sup-table_1-Unnamed_7
Caption: Click here for additional data file
Genes (175): GOLGA8A, TPX2, CCN2, LDLR, HOXB2, FMN1, IRS2, TUBA4A, STK40, THAP2, ERVV-2, AMIGO2, EEF1A1, CALR, PLEC, GCC1, KIAA0930, ADCY9, CYP4V2, SOCS3, NFKBID, TAGLN, TUBA1B, MT-CYB, SMG5, LOC102724594, MYLK, LIF, PARN, TNFSF15, HSPA8, NECTIN1, FUS, HMGCS1, ADM, MYBL2, PDK1, TRIB1, DDX3X, SLC25A24, SLC38A2, ATF7IP, CCNL1, SRSF10, UBXN4, MAZ, EEF2K, SMOX, BCLAF1, AHNAK2, CITED2, CCN1, RBBP6, RSRP1, EVC, IFI27L2, IL36B, ATXN2, LMNB2, TOP2A, DDIT4, NHSL3, SLCO4A1, BACH1, NFKBIA, TNRC18, SLC2A4RG, TUBA1A, RBMS3, PPIC, SLC20A2, UTP4, PISD, DDX17, MSMO1, NFKBIZ, ADAMTS1, PODXL, JUN, EIF5, CBX3, DNAJC3, MBD1, RABGGTB, LMNA, PTPRB, HJURP, PIP5K1C, CDC25B, GMPR2, PRR14L, TNFAIP1, CDC34, CENPF, SREK1, TXNIP, CPNE7, CSF2, ZFP36L1, MT-ND2, ARHGEF2, VMP1, TLN1, IGFBP5, EDN1, TUBB4B, RESF1, FAM120B, TNFAIP3, MT-CO2, ZNF92, GDA, INCENP, RSRC2, RASGEF1B, SYNRG, ATP2B1, HM13, NUCLEOLIN, ACIN1, MRM1, ZNF248, UBC, NMRAL1, RIN2, FGF5, SRSF6, STARD4, NR1D1, PDIA3, SQSTM1, TMEM97, CEP20, EWSR1, MMP3, CBS, COASY, ERBB2, TPM4, NKTR, ZFC3H1, MAP1B, SMAD7, SERPINE1, PLK2, PHLDA1, CHTOP, AARS1, INTS3, TOMM20, PLIN2, HPCAL1, NENF, MDM4, ZC3H12A, HRAS, CTIF, NOMO3, DDIT3, IL6, UCK1, TPM1, IBA57, DDX5, SFPQ, NDUFA8, GPHRB, FAM156A, FLII, CDC42EP4, MT-ATP6, MKNK2, PIM3, AHNAK, SLC35A4
